Paper: PMC10604518
Source: Rummagene, which extracts columns of genes from supplementary tables. Genes are given as human symbols even where the study used another organism, and not in the table's order.

Column: 12864_2023_Article_9740.nxml--Primer
Genes (6): ADGRB2, HMGB1, HMGB2, HSPA1A, IGF1, IGF2
